Source: Rummagene, which extracts columns of genes from supplementary tables. Genes are given as human symbols even where the study used another organism, and not in the table's order.

Genes (10): CAP1, GLG1, KHDRBS1, PMEL, IL3RA, XRCC1, PLCL1, LMNA, ADAM15, MMP7
Column: 403_2015_Article_1551.nxml--Gene_symbol
Caption: composed of 23 genes that were specifically modulated in the young group and Table **5**  40 genes that were specifically modulated in aged skin based on D + 2sem: the mean fold change values at 6 and 30 h are reported at log2 scale6 hApoptosisCell cycle, growth, proliferationCDK2AP1Cell differentiationCellular matrixNID1GSNCommunicationMAP3K5PIK3CDPRKCGFGATLE4TSPAN3TRIOANXA6Detoxification–oxidative stressCOX7CCYC1UQCRQGPX3DNA–RNA–transcription–translationMCRS1POLR2GSF3B2SNRPA1SSBP1SUMO2ESRRAEnergyImmune responseCLEC2BLipids (barrier function)ProteolysisPSME2TransportDiverse (oxygen transport)Diverse (steroid metabolism)Diverse (sugar binding)Diverse (vit K metabolism)

Genes (24): NID1, TRIO, SUMO2, GSN, SF3B2, PSME2, ESRRA, CDK2AP1, SSBP1, GPX3, ANXA6, UQCRQ, MCRS1, SNRPA1, MAP3K5, CYC1, PIK3CD, TSPAN3, COX7C, PRKCG, POLR2G, TLE4, CLEC2B, FGA
Column: 403_2015_Article_1551.nxml--Functional_group

Paper: PMC4409645
